Paper: PMC8386122
Gene lists read by software from the paper's tables and supplementary files (Rummagene). Names were converted to human gene symbols, whatever the organism studied; row order is not kept.

Column: Table_1.docx-0-Gene_ID
Caption: gene expression was calculated by using the 2–ΔΔCt method. The primers are given in **Supplementary Table 1**  qPCR Taqman specific primers  Click here for additional data file
Genes (13): CCND1, AXIN2, LGR5, KLF4, FN1, ZEB2, ANXA3, KRT19, VIM, RPL41, CDH1, TGFB1, SNAI1
